Gene lists read by software from the paper's tables and supplementary files (Rummagene). Names were converted to human gene symbols, whatever the organism studied; row order is not kept.

Genes (34): ABCC6, CARD11, CDH3, CFLAR, DARS1, DYSF, ECEL1, F11R, FUT7, GPAT2, GTPBP6, HOXB8, MREG, MUC3A, NAA40, PARP15, POU2F2, PPARA, PPP1R18, PRKD2, PTGIR, PXMP4, QRSL1, RBM17, RGS9, RPS6, SEMA3F, SLC9A5, SSH3, TMEM184A, TSSK2, UBE2E1, ZFHX2, ZNF580
Column: pone.0107927.s003.xlsx-Table_2-Unnamed_1
Caption: (Figure 1, Table 2), with 34 probe sets detecting 33 unique Entrez Gene IDs (**Table S2**)  All probe sets found to be expressed in all four human-hamster hybrid samples. (XLSX)  Click here for additional data file

Genes (33): ABCC6, CARD11, CDH3, CFLAR, DARS1, DYSF, ECEL1, F11R, FUT7, GPAT2, GTPBP6, HOXB8, MREG, NAA40, PARP15, POU2F2, PPARA, PPP1R18, PRKD2, PTGIR, PXMP4, QRSL1, RBM17, RGS9, RPS6, SEMA3F, SLC9A5, SSH3, TMEM184A, TSSK2, UBE2E1, ZFHX2, ZNF580
Column: pone.0107927.s003.xlsx-Table_2-Unnamed_3

Genes (28): ABCC6, CARD11, CDH3, CFLAR, DARS1, DYSF, ECEL1, F11R, FUT7, GPAT2, GTPBP6, HOXB8, MREG, NAA40, PARP15, PPARA, PTGIR, PXMP4, QRSL1, RBM17, RGS9, RPS6, SEMA3F, SSH3, TMEM184A, TSSK2, ZFHX2, ZNF580
Column: pone.0107927.s003.xlsx-Table_2-Unnamed_6

Genes (15): CARD11, CDH3, CFLAR, ECEL1, F11R, FUT7, HOXB8, MUC3A, PARP15, POU2F2, PPARA, PRKD2, SEMA3F, ZFHX2, ZNF580
Column: pone.0107927.s004.docx-0-Gene
Caption: As listed in **Table S3**  Notable transcripts of genes present in all four hybrid samples. (DOCX)  Click here for additional data file

Genes (2454): A2ML1, AAMP, ABCA1, ABCA7, ABCA9, ABCB9, ABCC3, ABCC4, ABCC6, ABCD1, ABCD4, ABHD12, ABHD12B, ABHD17A, ABHD17C, ABHD2, ABHD5, ABL2, ABR, ACAD10, ACER1, ACO2, ACOT9, ACOXL, ACSBG1, ACSF3, ACSL3, ACSL6, ACSS1, ACTG1, ACTL7A, ACTMAP, ACTN2, ADA2, ADAD2, ADAM22, ADAM29, ADAM33, ADAMDEC1, ADAMTSL1, ADAP2, ADARB1, ADAT2, ADAT3, ADCK2, ADCY1, ADCY2, ADCY8, ADD3, ADGRG3, ADGRL2, ADGRV1, ADH1A, ADH1B, ADPRS, ADRA1A, ADRB3, AFDN, AGO3, AGO4, AGPAT3, AGPAT4, AGTR1, AGTR2, AHNAK, AIRE, AJUBA, AK4, AKAP3, AKIRIN1, AKR1B1, AKR1E2, AKT1S1, AKT2, ALB, ALDH1L2, ALDH3A2, ALDH3B1, ALDH6A1, ALDH9A1, ALG8, ALKBH1, ALKBH4, ALOX15, ALPK3, ALPP, ALX1, AMBP, AMD1, AMER2, AMER3, AMMECR1, AMPD2, ANAPC10, ANAPC5, ANGEL2, ANGPT2, ANHX, ANKEF1, ANKRD11, ANKRD13C, ANKRD13D, ANKRD26, ANKRD28, ANKRD31, ANKRD44, ANKRD50, ANKS1B, ANO2, ANTXR2, ANXA5, ANXA7, AP2A2, AP2B1, AP3M2, AP3S1, AP3S2, AP4B1, APBB1IP, APH1A, APLP2, APOBEC2, APOBEC3C, APOBEC3F, APOL2, APOL4, APOOL, APP, APPBP2, AQP6, ARF1, ARFGAP3, ARFGEF2, ARFIP1, ARHGAP1, ARHGAP20, ARHGAP25, ARHGAP26, ARHGAP35, ARHGEF12, ARHGEF17, ARHGEF18, ARHGEF26, ARHGEF5, ARID4A, ARK2N, ARL11, ARL6IP6, ARL8A, ARMC2, ARMCX4, ARPP19, ARSB, ARSD, ARSI, ART4, ART5, ASB4, ASPDH, ASPHD1, ATCAY, ATF5, ATG16L2, ATG2B, ATG4B, ATOSB, ATP11B, ATP1A3, ATP1B2, ATP1B4, ATP2B2, ATP4B, ATP5MC2, ATP5MC3, ATP5PB, ATP6AP1, ATP6V0A2, ATP6V0E1, ATP6V1C2, ATP6V1E1, ATP7A, ATP8A1, ATP8B2, ATP8B4, ATP9A, ATXN7L1, AURKAIP1, AXIN2, B2M, B3GALT6, B4GALT5, BABAM1, BAG2, BANK1, BASP1, BBLN, BBS12, BCAP29, BCAS4, BCCIP, BECN1, BGN, BHLHE40, BHLHE41, BHMT2, BICD1, BIN3, BIRC5, BLOC1S3, BLTP1, BLTP3B, BMP1, BMP2K, BMP7, BMP8A, BNIP2, BNIP3L, BOLA3, BORCS6, BPHL, BPNT2, BRAF, BRD7, BRF2, BRINP1, BRK1, BROX, BTD, BTF3, BTF3L4, BTNL9, C10orf53, C10orf71, C16orf78, C19orf44, C19orf47, C19orf84, C1orf210, C1orf52, C1orf56, C20orf96, C2orf68, C2orf69, C3orf70, C4orf33, C4orf46, C5AR1, C5orf24, C6, C6orf62, C9orf85, CA11, CA12, CA4, CA5B, CA8, CA9, CAB39L, CABIN1, CABLES1, CABP7, CACNA1A, CACNA1B, CACNA2D3, CACYBP, CADM4, CALD1, CALHM1, CALHM6, CALM1, CALR, CAMKK1, CAMSAP3, CANX, CAP1, CAPZA2, CAPZB, CARD11, CARD14, CARM1, CARMIL2, CARNMT1, CARS2, CASKIN2, CASP6, CAST, CASZ1, CAVIN1, CBL, CBLB, CBR4, CBX5, CBY2, CC2D1A, CCDC120, CCDC14, CCDC149, CCDC160, CCDC170, CCDC171, CCDC186, CCDC198, CCDC30, CCDC32, CCDC47, CCDC57, CCDC6, CCDC69, CCDC85A, CCDC88A, CCDC88C, CCKAR, CCL2, CCL28, CCND1, CCNF, CCNG2, CCNY, CCR1, CCR5, CCR9, CCRL2, CCSAP, CCSER2, CCT2, CCT6B, CD151, CD22, CD44, CD47, CD52, CD58, CD6, CD84, CDC25A, CDC27, CDC34, CDC37L1, CDC42, CDC42BPG, CDC42EP4, CDC50A, CDC50B, CDCP1, CDH24, CDH26, CDH3, CDH6, CDHR1, CDHR5, CDK10, CDK11A, CDK15, CDK16, CDK18, CDK2, CDK5R2, CDKAL1, CDKN1C, CDON, CEL, CEMIP, CEMIP2, CENPL, CEP128, CEP192, CEP250, CEP44, CEP68, CEP89, CERCAM, CFAP221, CFAP251, CFAP43, CFAP54, CFAP61, CFAP69, CFAP74, CFAP90, CFAP91, CFAP97, CFAP97D1, CFLAR, CFTR, CHAC1, CHCT1, CHD1L, CHD2, CHERP, CHML, CHMP1A, CHMP1B, CHMP5, CHRM3, CHRNA4, CHST12, CIAPIN1, CIITA, CIMAP1A, CIMIP5, CIRBP, CISD2, CIT, CITED4, CKAP4, CKS1B, CLASP2, CLCN2, CLCN3, CLCN4, CLCN5, CLCNKA, CLCNKB, CLDN10, CLDN12, CLDN16, CLDN18, CLDN20, CLDN9, CLEC4D, CLEC4G, CLIC5, CLIC6, CLIP4, CLN8, CLTA, CMA1, CMIP, CMKLR2, CMPK1, CMTM6, CNGA1, CNGB1, CNIH2, CNIH4, CNOT1, CNOT2, CNOT6, CNOT6L, CNOT7, CNRIP1, CNTN5, CNTNAP2, COL19A1, COL21A1, COL25A1, COL4A2, COL4A3, COL4A5, COL6A5, COL8A1, COLGALT1, COMMD7, COPG1, COQ9, COX4I1, COX6C, COX7C, COXFA4L3, CP, CPAMD8, CPQ, CPSF7, CPT1A, CPXM2, CRABP2, CRACR2A, CRBN, CREB3L1, CREB3L2, CRHR2, CROCC, CRY2, CRYZL1, CSGALNACT2, CSH1, CSN2, CSNK1D, CSNK1G1, CSPP1, CSRNP3, CSTA, CTIF, CTSB, CTSH, CTTNBP2NL, CTXN3, CUL4B, CUL7, CXCL5, CXCL8, CXorf38, CYB5B, CYBRD1, CYP1B1, CYP27B1, CYP2W1, CYP39A1, CYP4F3, CYRIA, DAB2IP, DAOA, DARS1, DAZL, DBI, DBN1, DBNDD1, DBP, DCAF5, DCAF7, DCAF8, DCBLD1, DCC, DCHS1, DCN, DCP1B, DCP2, DCUN1D1, DCUN1D2, DDI2, DDIT4L, DDRGK1, DDX11, DDX18, DDX39A, DDX56, DDX60L, DEF6, DEF8, DENND1B, DERL3, DES, DEUP1, DFFA, DGCR8, DHRS2, DHX40, DHX9, DIAPH1, DIAPH3, DIP2B, DIP2C, DISC1, DLC1, DLG5, DLX5, DMAC2, DMKN, DMRTC2, DNAH1, DNAH2, DNAH3, DNAI4, DNAJA2, DNAJC22, DNAJC5G, DNAJC6, DNAJC9, DNASE1, DNASE2, DNHD1, DNMT3L, DNPEP, DOP1B, DPH3, DPH5, DPP3, DPP4, DPP8, DPP9, DPY19L4, DPYD, DR1, DRC10, DRD2, DRICH1, DROSHA, DSCAM, DSG2, DSN1, DTYMK, DUOX1, DUS4L, DUSP18, DUSP19, DUSP22, DUSP4, DUSP5, DVL2, DYNLRB2, DYNLT3, DYSF, E2F8, EAF1, EBF2, EBI3, EBPL, ECEL1, ECHS1, ECPAS, EDARADD, EDN2, EDN3, EDNRA, EEF1A2, EEF1D, EEF2K, EEPD1, EFCAB14, EFCAB6, EFEMP1, EIF1AD, EIF2AK2, EIF2B4, EIF2B5, EIF3A, EIF3F, EIF3H, EIF3K, EIF4A2, EIF4E2, EIF4E3, EIF4EBP1, EIF4EBP2, ELAVL4, ELK1, ELL2, ELMO2, ELOA, ELOF1, ELOVL3, ELOVL5, ELP1, ELP2, EMC10, EMCN, EME1, EML4, EMP1, EMSY, EMX2, ENKD1, ENOX2, ENSA, EP400, EPAS1, EPB41L1, EPB41L4B, EPB42, EPCAM, EPHA7, EPHA8, EPN3, EPOR, EPS15, EPS8, EPYC, ERBB3, ERBB4, ERCC6, ERCC8, ERG, ERI1, ERICH4, ERICH5, ERLIN2, ESR2, ETFRF1, ETS1, EXD2, EXOC3L4, EXOC7, EXOSC1, EXOSC7, EXPH5, EXTL1, F11R, FAABTP, FADD, FADS1, FAM110B, FAM120B, FAM131A, FAM133B, FAM135B, FAM13A, FAM13C, FAM169A, FAM170B, FAM193B, FAM216A, FAM217A, FAM221A, FAM241A, FAM24A, FAM3C, FAM43B, FAM50B, FAM76B, FAM78A, FAM9B, FAN1, FANCB, FANCE, FASLG, FASTKD3, FASTKD5, FBLIM1, FBLN2, FBN1, FBN2, FBXL4, FBXO21, FBXO25, FBXO3, FBXO36, FBXO39, FBXO41, FBXO42, FBXW11, FBXW9, FCN2, FCRL2, FCRL4, FCRL5, FDX1, FFAR4, FGD6, FGF2, FGF5, FGF9, FGFR1, FGFR4, FHL2, FKBP14, FKTN, FLCN, FLI1, FLVCR2, FMO4, FN1, FNBP4, FNDC5, FNDC9, FOLR2, FOSL1, FOSL2, FOXA1, FOXA2, FOXK2, FOXS1, FPR1, FPR3, FREY1, FRMD6, FRYL, FRZB, FST, FTSJ1, FUCA1, FUNDC2, FUT4, FUT7, FXYD6, FYN, FZD10, G3BP1, G3BP2, G6PC1, GAB1, GABARAPL1, GABBR2, GABRA1, GABRA4, GABRA5, GAD1, GALM, GALNT1, GALNT10, GALNT18, GALR2, GAPDH, GATA2, GBP5, GCA, GCAT, GCK, GCLC, GCSAML, GDI2, GET1, GFRA1, GFRA2, GH1, GHRH, GHRHR, GID8, GIMAP4, GIMAP6, GIMAP8, GINS3, GINS4, GIT2, GJA4, GLCE, GLE1, GLG1, GLIPR1L1, GLRX, GLS, GLYCTK, GMNN, GMPR, GNA11, GNA12, GNA13, GNA15, GNAQ, GNAT1, GNG12, GNPDA2, GNPTAB, GOLGA2, GOLGA3, GOLGA6L2, GOLGA7, GOPC, GOT1L1, GP2, GPALPP1, GPAT2, GPATCH2L, GPATCH8, GPC2, GPD2, GPLD1, GPR132, GPR146, GPR15, GPR155, GPR15LG, GPR162, GPR22, GPR25, GPR26, GPR27, GPR62, GPR82, GPR85, GPRASP3, GPT, GRAP2, GREM1, GREM2, GRIA1, GRIA2, GRIA3, GRIK2, GRIK3, GRIK5, GRIN1, GRIN3A, GRK6, GSDMC, GSK3B, GSN, GSPT1, GSTA3, GSTCD, GSTO1, GSX1, GTF2H1, GTPBP6, GTSF1L, GUCY2F, GULP1, GYG2, GZF1, H2AZ2, H2BC21, H2BC4, H2BC5, HAGH, HAO1, HARS1, HAUS2, HAVCR2, HAX1, HBE1, HCCS, HDAC11, HDAC9, HDDC2, HDHD3, HEATR5B, HEG1, HELLS, HELQ, HELZ, HEPH, HES7, HFE, HGS, HHLA1, HIC2, HILPDA, HIPK1, HIPK2, HK3, HLA-DQA1, HMGA2, HMGB2, HNF4G, HNRNPA1, HNRNPA3, HOXA1, HOXA13, HOXB8, HOXC10, HOXD1, HOXD10, HOXD12, HPCAL1, HPDL, HPF1, HPS5, HRH4, HS1BP3, HS3ST1, HSCB, HSD11B1, HSD17B3, HSDL2, HSF2, HSF5, HSP90AA1, HSPA14, HSPA2, HTN3, HTR3A, HTR7, HYCC2, HYI, IAPP, IBTK, ICOSLG, IDH3A, IDS, IFI44, IFIH1, IFNA21, IFNA6, IFNAR2, IFNG, IFNL1, IFT43, IFT80, IFT88, IGF1R, IGFBP3, IGFN1, IKBKB, IL10RB, IL11RA, IL13RA1, IL17D, IL17RA, IL27RA, IL33R, IL40, IL6R, IMP3, IMP4, IMPG2, INHBA, INIP, INPP4A, INPP5A, INS, INSL3, INSYN1, INTS10, INTS4, IPO5, IPO9, IQCC, IQCF5, IQSEC1, IQSEC2, IRAG2, IRAK3, IRF3, IRGQ, IRS4, IRX4, ITFG1, ITFG2, ITGA10, ITGA2, ITGA6, ITGAV, ITGB1, ITGB1BP1, ITGB2, ITGB4, ITGB5, ITGB6, ITIH2, ITM2B, ITM2C, ITPK1, ITPR3, ITSN1, IVD, IVNS1ABP, JADE1, JAG1, JAG2, JCAD, JHY, JPT1, KAT14, KAT5, KAT7, KBTBD4, KCNA1, KCNC4, KCND3, KCNH2, KCNH5, KCNH7, KCNIP2, KCNJ9, KCNK5, KCNN2, KCNQ3, KCNQ5, KCTD16, KDELR2, KDM6B, KHDRBS1, KHDRBS3, KIAA1586, KIF27, KIFC2, KIZ, KLF1, KLF12, KLF16, KLF5, KLF7, KLF8, KLHDC10, KLHDC8B, KLHL27, KLHL3, KLHL5, KLK14, KLK15, KLK2, KLK4, KMO, KMT2C, KNL1, KNOP1, KPNA6, KPNB1, KRR1, KRT5, KRT84, KRT85, KRTAP19-1, KRTCAP2, KRTCAP3, KTI12, L3MBTL4, LACC1, LACTB, LAMA4, LAMC2, LAMP2, LAPTM4A, LARP1B, LARP4, LARP4B, LARS2, LBR, LCAT, LCN8, LCP1, LCP2, LCT, LCTL, LDB3, LDHC, LDLRAD4, LEFTY1, LGALS3BP, LGALS8, LGR5, LHFPL5, LHX3, LHX6, LIFR, LIG3, LILRB2, LIMA1, LIMS2, LIN7C, LINS1, LIPE, LIPI, LITAF, LKAAEAR1, LMBR1, LMO3, LMO4, LMTK3, LNPK, LOXHD1, LOXL1, LPAR1, LPAR5, LPCAT4, LRATD1, LRCH3, LRG1, LRIF1, LRIG1, LRP10, LRP3, LRP5, LRPAP1, LRRC1, LRRC36, LRRC40, LRRC46, LRRC49, LRRC58, LRRC63, LRRC73, LRRC74B, LRRC8C, LRRFIP2, LRRIQ1, LRTM2, LSM6, LTBP3, LTBR, LUC7L, LUC7L3, LUZP1, LY86, LYN, LYPLA2, LZTFL1, M1AP, MACROD1, MACROH2A2, MAD2L1, MAF, MAGEB1, MAGI3, MAML1, MAN2A2, MAN2B2, MANBAL, MAP1B, MAP1LC3A, MAP2K7, MAP3K2, MAP7D2, MAP9, MAPK1IP1L, MAPK3, MAPK9, MAPKAPK3, MARCHF1, MARCHF5, MARK1, MASP1, MASP2, MAST2, MATN1, MBD1, MBD2, MBD3L1, MBNL3, MBOAT2, MC5R, MCL1, MCM3AP, MCM4, MCM9, MCOLN3, MDM2, ME3, MED10, MED12L, MED21, MED23, MED28, MED7, MEI1, MEIS1, MEIS3, MELTF, MERTK, METRN, METTL15, METTL16, METTL17, METTL21A, MFHAS1, MGA, MGARP, MGAT1, MGAT2, MGAT4A, MIB1, MID1, MIEF2, MIER3, MIMS1, MINK1, MINPP1, MKLN1, MMD2, MMP11, MMP14, MMP16, MMP17, MOBP, MOCS1, MOGAT2, MORF4L1, MOSMO, MPC1, MPEG1, MPP7, MPPED2, MPST, MPV17L, MR1, MRAP, MREG, MRFAP1L1, MRGBP, MROH2B, MRPL20, MRPL22, MRPL23, MRPL32, MRPL33, MRPL44, MRPL58, MRPS25, MRPS31, MRS2, MRTFA, MRTFB, MS4A1, MS4A6A, MSANTD2, MSL3, MST1R, MSX1, MT1X, MTARC2, MTERF4, MTFR2, MTG2, MTMR1, MTMR6, MTO1, MTPAP, MTREX, MTRF1, MTRR, MTSS1, MTSS2, MTTP, MUSK, MX2, MYB, MYBPC3, MYCBP, MYCN, MYCT1, MYEF2, MYLK, MYLK2, MYO15A, MYO18B, MYO1B, MYOCD, MYOM3, MYOZ2, MYOZ3, MYSM1, MYT1, N4BP2, N4BP2L1, NAA40, NAB1, NADK, NANOG, NAP1L1, NAP1L4, NAPSA, NARS2, NAT1, NAT16, NAV1, NBR1, NCAN, NCKIPSD, NCOA3, NDE1, NDRG1, NDST3, NDUFA5, NDUFAF4, NDUFAF6, NDUFAF7, NDUFV3, NEBL, NECAB3, NECTIN2, NEDD9, NEK11, NEMF, NETO1, NEURL1B, NEURL2, NEUROD1, NEXN, NF2, NFATC2IP, NFIX, NFKBIB, NFS1, NFYA, NFYC, NIN, NIPAL1, NIT1, NKD2, NLE1, NLN, NLRP1, NLRP12, NLRX1, NMB, NME1, NME9, NOTCH1, NOTCH2, NPC1L1, NPHS1, NPR1, NPRL3, NPY5R, NQO1, NR0B2, NR1D1, NR1I2, NR5A2, NR6A1, NRF1, NRG1, NRG2, NRG3, NRG4, NRP1, NRP2, NRXN2, NSD2, NSF, NSL1, NSMAF, NT5C1B, NTM, NTN1, NTPCR, NUBPL, NUDC, NUDT11, NUDT6, NUDT7, NUMB, NUP188, NUP50, NUPR1, NUTM1, NXPH3, NXPH4, ODF2, ODF2L, OLFM1, OMD, ONECUT2, OPA3, OPRK1, OPRL1, OR10A4, OR2B2, OR2F1, OR2L2, OR8B8, ORAI2, ORC1, ORM1, ORMDL1, OSBP2, OSBPL2, OSBPL6, OSR1, OSTC, OSTM1, OTUD7A, P2RY10, P2RY12, P2RY14, P4HA2, PABPC1L, PABPC4, PACSIN2, PADI3, PAEP, PAICS, PALB2, PALS1, PAM, PANX1, PAPOLA, PAQR6, PAQR7, PAQR8, PARD6B, PARP14, PARP15, PARVB, PATJ, PAWR, PAX1, PAX6, PAXX, PBDC1, PCCA, PCDH1, PCDH11Y, PCDHB9, PCDHGA1, PCDHGA4, PCF11, PCGF5, PCLAF, PCLO, PCNX1, PCSK6, PCYOX1, PCYT1A, PCYT1B, PCYT2, PDCD11, PDCD7, PDE11A, PDE12, PDE1A, PDE2A, PDE4B, PDGFD, PDGFRB, PDK3, PDK4, PDLIM5, PDS5A, PDSS1, PECAM1, PELI1, PERM1, PES1, PEX1, PEX11G, PEX3, PFDN4, PFKFB2, PFKL, PGAP1, PGAP6, PGBD2, PGF, PGR, PHACTR2, PHACTR4, PHAX, PHF10, PHF20, PHF24, PHF8, PHKB, PHTF1, PHTF2, PHYH, PI15, PI4K2A, PIAS4, PIERCE1, PIGC, PIGG, PIGO, PIGS, PIGZ, PIK3C3, PIK3CD, PIP5K1B, PIRT, PITPNA, PITPNB, PKD1, PKD1L1, PKD1L2, PKD2L2, PKDREJ, PKP4, PLAA, PLAGL1, PLCB1, PLCH1, PLCL1, PLCL2, PLCZ1, PLD1, PLEKHA1, PLEKHN1, PLEKHS1, PLGLB1, PLPP3, PLPP5, PLPPR2, PLXNA2, PLXND1, PM20D2, PMEPA1, PMF1, PMP2, PNISR, PNMA2, PNO1, PNPLA2, PNPLA7, PODN, POF1B, POFUT1, POFUT2, POFUT4, POGLUT1, POGLUT3, POLG, POLH, POLQ, POLR2L, POLR3B, POLR3F, POMC, POP4, POPDC1, POU2F2, POU3F3, POU4F3, PPARA, PPARD, PPARGC1B, PPAT, PPBP, PPCS, PPDPFL, PPFIBP1, PPHLN1, PPL, PPM1F, PPP1CB, PPP1R2, PPP1R35, PPP2CA, PPP2R2C, PPP6R1, PPP6R3, PRAME, PRDM13, PRDM15, PREB, PRELID3B, PREP, PREPL, PREX2, PRF1, PRKAG2, PRKAR1A, PRLR, PRM3, PRMT1, PRND, PROK2, PROM2, PRPF4, PRPSAP1, PRR13, PRR23E, PRR5, PRRC1, PRRC2C, PRRG1, PRRX2, PSD, PSEN2, PSG5, PSG9, PSMB2, PSMB5, PSMD6, PSME3IP1, PSME4, PSPN, PTBP3, PTDSS1, PTGDR2, PTGFRN, PTGIR, PTGS2, PTP4A3, PTPA, PTPDC1, PTPN11, PTPN6, PTPN7, PTPN9, PTPRH, PTPRN, PTPRR, PTRH2, PTX3, PWP2, PXMP4, PXYLP1, PYCR2, PYROXD1, QPCT, QPCTL, QRSL1, QSER1, R3HCC1, RAB11FIP1, RAB18, RAB23, RAB24, RAB26, RAB27A, RAB27B, RAB29, RAB35, RAB39B, RAB3B, RAB3GAP1, RAB3IL1, RAB40C, RAB5IF, RAB6B, RABGGTA, RAC1, RAC2, RACGAP1, RAD21L1, RAD23B, RAD50, RAD51D, RALA, RANBP1, RANBP10, RANBP3, RANBP6, RAP1GDS1, RAPGEFL1, RASA4, RASEF, RASSF6, RASSF7, RASSF8, RAVER2, RAX2, RB1CC1, RBBP4, RBBP6, RBBP9, RBCK1, RBKS, RBM12, RBM17, RBM22, RBM23, RBM25, RBM26, RBM33, RBM34, RBM5, RBMS3, RBMX, RBMXL1, RBSN, RC3H2, RCBTB1, RCN2, RCOR1, RCOR3, RECQL4, REEP1, REG3A, REG4, REL, RELCH, REM1, REM2, REST, REV1, RFX3, RGMB, RGS1, RGS10, RGS11, RGS12, RGS14, RGS5, RGS9, RGSL1, RHBDD1, RHBDL2, RHOB, RHOBTB1, RHOBTB3, RHOJ, RHOT1, RHOT2, RIBC2, RIC1, RIC8B, RIF1, RIMKLB, RIN2, RIN3, RIOK3, RIPOR1, RIPOR2, RIPOR3, RLN2, RMDN1, RNF125, RNF169, RNF170, RNF180, RNF183, RNF215, RNF216, RNF32, RNGTT, RNPC3, RNPEPL1, RNPS1, ROBO4, RORA, RPAP1, RPAP2, RPGRIP1L, RPH3AL, RPL10L, RPL26L1, RPL35A, RPL39, RPL7L1, RPN1, RPP30, RPS16, RPS2, RPS23, RPS6, RPUSD3, RRAGA, RREB1, RRM2, RSF1, RSKR, RSPH4A, RSPO3, RSRP1, RSU1, RTL3, RTN3, RUNX1, RUNX3, RUSF1, RWDD2A, RYR2, S100A14, S100A8, S100PBP, SACK1A, SAE1, SAMD12, SARS1, SARS2, SART3, SATB1, SAV1, SAXO5, SAXO6, SAYSD1, SBF1, SBSPON, SCAF11, SCAF8, SCAMP1, SCAMP2, SCARA3, SCARA5, SCD5, SCLY, SCN4A, SDC2, SDHAF4, SDK2, SEC23IP, SEC61A1, SEC61A2, SEL1L3, SEMA3C, SEMA3F, SEMA6B, SEMA6D, SEMG1, SENP2, SENP5, SEPSECS, SEPTIN10, SEPTIN6, SERP1, SERPINA1, SERPINB1, SERPINB7, SERPINB9, SERPINE1, SESN2, SETD1A, SEZ6L, SF3B3, SFN, SFR1, SFSWAP, SFT2D3, SFTPB, SFTPC, SFXN1, SGCB, SGCD, SGCG, SH3BP2, SHC4, SHISAL2A, SHLD2, SHQ1, SHROOM1, SIK2, SIRAL1, SIRPA, SIRPB2, SIRPG, SIRT2, SKIC8, SKP2, SLC12A1, SLC13A3, SLC14A2, SLC16A3, SLC16A7, SLC17A5, SLC17A8, SLC17A9, SLC19A3, SLC1A1, SLC1A4, SLC20A1, SLC22A1, SLC22A17, SLC22A25, SLC22A3, SLC22A7, SLC24A3, SLC25A10, SLC25A17, SLC25A18, SLC25A23, SLC25A27, SLC25A29, SLC25A36, SLC25A37, SLC26A1, SLC26A11, SLC26A9, SLC27A2, SLC2A13, SLC2A4RG, SLC30A5, SLC34A2, SLC38A10, SLC39A14, SLC39A3, SLC39A5, SLC41A3, SLC43A2, SLC45A4, SLC4A4, SLC50A1, SLC5A3, SLC5A4, SLC60A1, SLC60A2, SLC66A3, SLC6A3, SLC6A4, SLC7A1, SLC7A7, SLC8B1, SLC9A5, SLCO1B3, SLCO3A1, SLCO4C1, SLFN5, SLIT2, SLIT3, SLITRK2, SLMAP, SLPI, SLX9, SMAD9, SMARCA1, SMARCA5, SMARCE1, SMC4, SMC5, SMG5, SMG6, SMG8, SMIM11, SMIM7, SMOX, SMR3A, SMU1, SMYD3, SNAP23, SNAP25, SNAP29, SNAPC3, SNAPC4, SNCG, SND1, SNN, SNORC, SNRK, SNRNP27, SNRPE, SNTB1, SNTG1, SNTN, SNX13, SNX6, SOCS6, SOWAHC, SP110, SP5, SP7, SPAG6, SPAG9, SPART, SPATA17, SPATA20, SPATA45, SPATA6, SPATA6L, SPATC1L, SPATS2L, SPEM2, SPICE1, SPINK13, SPINT1, SPINT3, SPRED2, SPRING1, SPRR2B, SPRYD3, SPTA1, SPTBN4, SQLE, SQSTM1, SRCAP, SREK1, SRI, SRP19, SRP68, SRRM2, SRSF3, SSB, SSBP4, SSH1, SSH3, SSNA1, SSR2, SSR3, SSX1, ST3GAL2, ST6GAL1, ST6GALNAC4, STAC, STAM2, STARD3, STARD8, STAT6, STC1, STEAP1B, STEAP4, STING1, STK17A, STK26, STK32C, STK36, STMN1, STMP1, STOM, STRA6, STRAP, STRN, STRN4, STS, STT3B, STUB1, STX5, STXBP3, STXBP4, SUB1, SUCO, SULF2, SULT1C2, SULT1C4, SUN1, SUPT4H1, SUSD4, SVEP1, SVIP, SYCE1, SYCP2, SYNGR1, SYNGR2, SYNJ2, SYPL1, SYS1, SYT13, SYT15, SYT17, TAC3, TAF10, TAF13, TAF1A, TAF1B, TAF1D, TAF8, TAF9B, TAFAZZIN, TAGLN2, TAL1, TAS2R5, TASOR2, TBC1D13, TBC1D15, TBL1X, TBX21, TBX3, TCAP, TCEAL1, TCF3, TCF7, TCL1A, TCP11L2, TDRD3, TDRD5, TDRD9, TEF, TEFM, TENM4, TENT2, TERF2, TERF2IP, TESK2, TET2, TFAM, TFEC, TFPI, TGFB2, TGM6, TGOLN2, TGS1, THAP12, THAP3, THAP6, THBD, THBS1, THY1, TIMM22, TIMM8B, TIMMDC1, TINCR, TIRAP, TJAP1, TLCD3B, TLE4, TLK1, TLN2, TLX1, TM4SF18, TM6SF2, TMA7, TMC1, TMCC1, TMED8, TMEM126A, TMEM132C, TMEM134, TMEM135, TMEM139, TMEM144, TMEM14C, TMEM150A, TMEM170B, TMEM176B, TMEM18, TMEM183A, TMEM184A, TMEM185B, TMEM200A, TMEM212, TMEM214, TMEM237, TMEM239, TMEM243, TMEM245, TMEM33, TMEM35A, TMEM37, TMEM45A, TMEM59L, TMEM61, TMEM87B, TMEM88, TMPRSS6, TMSB15B, TMT1A, TMTC4, TMUB1, TNFRSF11B, TNFRSF13C, TNFRSF19, TNFRSF9, TNFSF11, TNFSF13B, TNFSF8, TNNI2, TNP1, TNR, TNRC18, TNRC6B, TNS4, TOLLIP, TOP6BL, TOR1A, TOR1AIP2, TOR3A, TOX4, TP53RK, TPCN2, TPM2, TPM4, TPMT, TPP2, TPRKB, TPT1, TRA2A, TRAIP, TRAK1, TRAM2, TRAPPC2, TRAPPC3L, TREM1, TRIB1, TRIM11, TRIM13, TRIM14, TRIM25, TRIM37, TRIM4, TRIM5, TRIM51, TRIM56, TRIM62, TRIM8, TRIML2, TRIO, TRIOBP, TRMT13, TRNT1, TROAP, TRPC4, TRPC5OS, TRPM3, TRPS1, TSHZ1, TSLIG3A, TSPAN14, TSPAN3, TSR3, TSSK2, TSSK3, TST, TTC21A, TTC23L, TTC39C, TTC6, TTC9B, TTLL5, TTN, TUBA1B, TUBA1C, TUBG2, TUBGCP3, TUBGCP6, TULP3, TWSG1, TXNDC2, TXNL4A, TYMP, TYRP1, TYW2, TYW5, U2SURP, UACA, UBA3, UBA7, UBAC2, UBAP1, UBE2F, UBE2G1, UBE2H, UBE2I, UBE2L6, UBE2Q1, UBE2R2, UBE2Z, UBE3B, UBE3C, UBE3D, UBE4B, UBLCP1, UBQLN3, UBTF, UBXN10, UBXN7, UCK1, UCKL1, UCMA, UEVLD, UFM1, UNC13C, UNC45A, UNC93A, UPF3B, UQCR11, UQCRB, UROS, USF2, USF3, USP19, USP22, USP25, USP34, USP38, USP4, USP42, USP46, USP47, USP48, USP49, USP5, USP54, USP6, USP9Y, UTP20, UTS2B, VAC14, VAMP1, VASH2, VCF2, VDR, VIP, VMA21, VOPP1, VPS39, VPS41, VPS53, VSX1, VTA1, VWA3B, VWA8, VXN, WBP11, WBP2NL, WBP4, WDHD1, WDR11, WDR19, WDR26, WDR27, WDR36, WDR48, WFDC2, WFDC8, WFS1, WIPF2, WNT6, WNT9A, WNT9B, WSCD1, WWC2, WWP1, XIAP, XPA, XRCC5, XRN1, XTBD1, XYLT1, YAP1, YEATS4, YJU2B, YOD1, YPEL4, YY1, YY1AP1, ZACN, ZBED11, ZBED5, ZBP1, ZBTB11, ZBTB14, ZBTB16, ZBTB18, ZBTB32, ZBTB38, ZBTB4, ZBTB40, ZBTB44, ZBTB47, ZBTB49, ZC3H4, ZC3H6, ZC3H8, ZCCHC7, ZDHHC21, ZFHX2, ZFP36L1, ZFYVE16, ZFYVE26, ZFYVE27, ZFYVE9, ZGPAT, ZGRF1, ZKSCAN5, ZMAT1, ZMIZ2, ZMYM3, ZMYM5, ZMYND15, ZNF107, ZNF112, ZNF12, ZNF124, ZNF136, ZNF141, ZNF142, ZNF146, ZNF160, ZNF221, ZNF226, ZNF233, ZNF236, ZNF260, ZNF274, ZNF280A, ZNF296, ZNF335, ZNF337, ZNF33A, ZNF34, ZNF343, ZNF346, ZNF354B, ZNF358, ZNF37A, ZNF385D, ZNF391, ZNF395, ZNF428, ZNF436, ZNF483, ZNF493, ZNF506, ZNF512B, ZNF552, ZNF554, ZNF563, ZNF580, ZNF581, ZNF585A, ZNF587, ZNF589, ZNF600, ZNF611, ZNF623, ZNF639, ZNF669, ZNF671, ZNF678, ZNF682, ZNF684, ZNF7, ZNF705G, ZNF717, ZNF74, ZNF77, ZNF793, ZNF81, ZNF814, ZNF827, ZNF829, ZNF844, ZNF92, ZNRF1, ZSCAN2, ZSCAN21, ZSCAN30
Column: pone.0107927.s002.xlsx-Table_1-Unnamed_6
Caption: at least one hybrid sample, which unambiguously mapped to 3107 unique Entrez Gene IDs (**Table S1**)  All probe sets found to be expressed in any of the four human-hamster hybrid samples. (XLSX)  Click here for additional data file

Paper: PMC4178054 (part 2 of 2)
